Source: Rummagene, which extracts columns of genes from supplementary tables. Genes are given as human symbols even where the study used another organism, and not in the table's order.

Genes (14): ATAD2B NDUFS4 TSPAN4 AGO2 TMEM131 DAAM1 SLC44A3 RBM3 HNRNPU WASHC4 QKI BICD1 UBE2B ARID2
Column: mmc2.xlsx-Sheet1-Fusion_gene1

Genes (14): METAP2 CPT1A MYH15 APPL2 TDG SLF2 AFTPH FGD4 AGL BTAF1 PRCC SAR1B NUCB2 UBE3A
Column: mmc2.xlsx-Sheet1-Fusion_gene2

Paper: PMC11732535
